Paper: PMC13705553
Source: Rummagene, which extracts columns of genes from supplementary tables. Genes are given as human symbols even where the study used another organism, and not in the table's order.

Column: v1.xml-Table_3-Gene_s
Genes (13): CHD2 EEF1A2 IQSEC2 PURA CDKL5 DEPDC5 CNTNAP2 TANC2 ARX TBC1D24 PIK3CA ADAM22 PCDH19
